Paper: PMC11092745 (part 1 of 2)
Gene lists read by software from the paper's tables and supplementary files (Rummagene). Names were converted to human gene symbols, whatever the organism studied; row order is not kept.

Column: media-2.xlsx-cGEP_Associated_Genes_Ranked-Th2-Resting
Genes (169): INPP4B TEX15 NR3C1 EDN3 DNAJB9 RGS16 USP46 MYDGF EEPD1 LTB NEFM PRDM1 SLC40A1 SPCS2 ERN1 IL2RA PPIB FRY ACVR2A CSGALNACT1 DUSP23 SUSD4 PI16 TLCD2 CYLD TIAM1 SERP1 IL32 SSR4 TNFSF10 CXCL13 BARX1 TMEM258 TESPA1 SAMSN1 RTN4 ZNF462 CHDH P4HB SORL1 TNFRSF4 CAPG OSM PRKG1 CCR8 TOB1 TAMALIN ANXA5 DHRS7 XBP1 IL3 GPR171 TM4SF5 RPL36AL BIRC3 RAMP3 ADAM23 CFAP36 TMEM273 SEC61B LSR ARL6IP5 ANXA1 MAP3K1 PDIA6 ICAM2 GCSAM ZFP36L2 GPR146 LOXL1 CYSLTR1 IL4R PRSS3 TMED10 S100A4 TRAM1 PLP2 LAT2 CD200R1 MGST3 IL10RA LMO4 FNIP2 DSTN TMPRSS11E VIM KRT7 ARHGAP15 CMTM8 CFAP95 CDK2AP2 RUNX2 AR PLPP5 LDHB AKAP12 SND1 CADM1 SSR3 NEFL HSP90B1 SEPTIN11 ZNF365 TRADD BMP2 CHGB IL7R TXNIP ST6GALNAC1 KRT1 ZP1 ARHGAP5 DEGS1 GCNT1 CD82 S100A11 GLIPR1 SEC11C SEC61G SEC61A1 NRIP3 ZBTB16 TNFRSF18 IL17RB PKP2 TIMP1 TNFRSF11A CTSA SELL PTGDR2 NCF4 GNAQ GSTK1 TRAT1 WDR86 ITGB1 CISD2 PTGER2 CDO1 CANX ASPH SEMA5A GATA3 GALT FXYD7 C1orf162 RPLP0 IL2 FAS ARID5B EGLN3 IRX3 NOSIP GPR183 PTH2 FKBP2 KRTAP5-2 SNED1 CRIP2 TPO HPGDS FXYD5 STT3B CCR4 CAVIN1 NIBAN1 ADAM19 FXYD1 HSPA5

Column: media-2.xlsx-cGEP_Associated_Genes_Ranked-gdT
Genes (104): ADRB2 DBN1 RHOC UBB CST7 MATK FHL3 KLRC1 NCR3 ID2 AKR1C3 GZMB LYAR ABHD17A COL13A1 FEZ1 H3-3B SAMD3 KIR3DL1 TPST2 NKG7 ARL4C HLA-B CD247 CLIC1 CLIC3 KLRG1 S1PR5 ADGRG5 KLRD1 IL18RAP CXXC5 GPR65 CTBP2 APMAP SPON2 TGFBR3 HLA-C TBX21 COL6A2 GABARAPL1 KIR3DL2 CTSW GNLY CEBPD APOBEC3G CCL4 ITGAM EPHX4 PIK3AP1 GZMA SH2D2A SYTL2 XCL2 HCST CCL5 GLRX ZBTB16 IFNGR1 MAP3K8 TYROBP FKBP11 LITAF C1orf21 PLAC8 LIM2 GZMM CD7 HOPX SRGN NCAM1 PRF1 PTMS CD160 MYBL1 PTGDS MYOM2 IL2RB KLRB1 PTPN6 TFCP2L1 SYNGR1 HPGD DTHD1 HLA-A LAG3 RRAS2 S100B PLEK ALOX5AP EFHD2 ITGAX FCGR3A PYHIN1 SLAMF7 CD300A IL12RB2 PLAAT3 SEPTIN7 TLE1 DUSP2 FGR DDAH2 KLRK1

Column: media-2.xlsx-cGEP_Associated_Genes_Ranked-CD4-CM
Genes (172): DUSP5 F5 GAPDH LIMS1 SMC4 LIMD2 CD4 USP46 ZC2HC1A SESN3 PLAC8 DYNLL1 YWHAB CRIP1 ARHGDIB ARMH1 CPNE7 GMFG CAPZB IL6R KSR2 ANKRD55 USP10 CPM FBXL8 CD27 PHEX GIMAP4 LY96 GOLGA7 CORO1B TOX2 LGALS9 TRADD KLRB1 TMSB4X METTL8 SELL PVALB ZNRF1 NDUFA12 HMGB1 TBC1D4 GIMAP7 TRIB2 RNASET2 ELOVL5 PPP1CC ARPC1B FYN NOSIP ITM2A SNX6 H2AZ1 PHACTR2 TRAT1 AQP3 CD2 TP53INP1 ARPC3 ADSL EPSTI1 DEK CITED2 CD40LG BBLN SRGN TMEM156 CXCR5 MCUB TAGLN2 FBLN7 ITGB1 OPTN CCDC167 PGM2L1 TLK1 HDIP1 CDCA7 AP3M2 ITGA4 PASK TSHZ2 MYL6B PBXIP1 SIRPG B2M MARCKSL1 EVI2B HINT1 FYB1 CCDC50 TMEM123 TCF7 LAPTM5 PFN1 CMTM8 PPP2R5C CNN2 IGFL2 IL6ST CD82 SLC25A5 CPA5 MIS18BP1 ST8SIA1 FHIP2A CMTM7 SPOCK2 CD37 CD28 CD84 THADA TMSB10 FTH1 IL21 MAF TPR NAB1 ICA1 ARID5B SLC9A9 NPDC1 YPEL3 SUMO1 UCP2 LTB COTL1 EEPD1 SEPTIN6 RILPL2 CD52 GSTK1 TIFA NR3C1 LCK MEOX1 PIM2 LAT ST6GALNAC1 NAP1L4 GYPC NCOR2 NECAP2 H3-3A MAGEH1 RAC2 GPR183 ICOS RNF19A PDCD1 ATP5F1E SMCO4 CD3D PTPRC JPT1 H2AJ IFITM1 SLC2A3 CTSB TIGIT SUMO2 TOX CD5 IGFBP4 SUSD3 OAZ1 TRIM8 FKBP5 BLVRA LIMS2 ACP5

Column: media-2.xlsx-cGEP_Associated_Genes_Ranked-TEMRA
Genes (160): GSTP1 EXOC1L KLRD1 KRT81 PLAC8 CD160 KIR2DL3 CAPN12 PIK3AP1 AREG GAS7 CEMIP2 NCAM1 CYRIA SKAP2 CXXC5 GNLY B3GNT7 MCTP2 PRDM16 CCL3 LGALS1 PRKACB LGALS9B NKG7 DBN1 SEPTIN7 CD300A CLIC3 ATP8B4 PTGDR AKAP5 ADGRG1 APMAP IFITM3 CD63 PDGFD CD7 TENT5A GZMB KIR3DL1 KLRC2 G6PD ANTKMT HSH2D TTC38 SPRY2 TM6SF1 CD247 SYNGR1 KIR2DL4 MLC1 CTSW FCRL3 KLRC3 ZMAT4 GOLIM4 HDGFL3 RAMP1 RRAS2 TBX21 GNPTAB SIGLEC7 LYN CXCR2 LIMK1 IFITM1 CRTAM IGFBP7 VCAM1 FCER1G CCL5 HAVCR2 DRAXIN ARHGAP9 KRT86 CTBP2 GCSAM LYST PLAAT3 ABCB1 MAFF CATSPER1 MAPK1 LILRB1 TMEM178A VAV3 MBP PLCG2 PRSS57 IRF8 CST7 HOPX NCR3 PIK3R1 SERPINB6 SYK KLRC1 METRNL CD244 CEP78 TYROBP TLE1 IKZF2 AOAH STYK1 RASSF1 LGALS9C ITGAD IFITM2 HOXA10 SH2D1B SPECC1 RIN3 OSBPL5 STARD3NL CCNJL XCL1 LITAF FGR BNC2 PRF1 GFOD1 IL2RB PTGDS CYBA S1PR5 FES SH2D2A LAT2 KIR3DL2 ITGB2 KIR3DL3 KLRF1 FCGR3A CMC1 HCST NMUR1 MATK TFCP2L1 FCRL6 KLRC4 RHOC PITPNC1 TPST2 NCR1 SLA2 ITGAX TIGIT TKTL1 TNFRSF9 SOST PDE4A KLRF2 CHST2 KIR2DL1 TXK PRDX5 XCL2 PDLIM1

Column: media-2.xlsx-cGEP_Associated_Genes_Ranked-Th2-Activated
Genes (178): AMOTL1 RGS11 PSMC2 MBOAT2 PARVB FTL KCNMA1 IL32 TNFSF10 CCR3 IL1A ZG16B SEC61B ATP1A4 RTN4 FAM124B GNAQ CFAP36 OSBPL1A TTLL10 IL5 GATA3 IBTK SLC25A33 CHDH KLRB1 IL4 PLN HLA-C PLAAT3 IMPACT COL9A2 CD80 BFSP2 CHGB NIBAN1 GUCY1A1 ZC3HAV1L PHTF2 CCDC71L CAPG CREB3L3 FANK1 ERO1A ANKRD28 TRPM6 YBX1 ZP1 GPR42 KIF3A SNED1 SRGN PDCD4 EEF2 PTPN5 RBM47 ATF7IP2 MRC1 PHLDA1 NXPH3 SLC27A2 LAT2 KNL1 PNMT TNFRSF18 ADAM19 IL13 GNA15 DENND1B LDHB SEC61G MSRB3 LOXL1 GAB2 S100P PTGDR2 GAP43 RPLP0 CHST11 COTL1 HPGD CRLF2 CYBRD1 ERI1 TP53I3 ADGRB2 EGLN3 CISD2 RYR2 DNER RAB37 KIF5B TCN1 IL33R MT-CO1 SLAMF1 ITM2C TMEM273 TNFRSF11A MGLL FSCN1 FGF20 FSTL4 IL2 LIF P4HB CSF2 GADD45G HLF PLIN2 CD200R1L C19orf33 IL17RB PPP1R1C H3-3A CCDC86 TNFSF11 ITGA1 PKIB IL10RA PDE4A PRKG1 CD200R1 RBPMS DNAJC2 KIAA1549 SSR4 CDKN2A FAM107B NFKBIA CCS FFAR3 ZC2HC1A BACE2 HPGDS C13orf42 PTGER3 PPIB MAF LMO4 ERN1 CCR9 ASPH DUSP6 ALOX5AP HTR1F PDLIM5 TESPA1 BBLN CASQ1 GPR25 LZTFL1 TBXAS1 AHR BCAT1 RHBDD2 CACNA1D NAMPT IL9R CDH1 TNFRSF19 NRIP3 NTRK1 SCART1 SEC11C CCR10 RPS4Y1 ADCY1 SOX4 CMTM6 PPARG SCHIP1 TXN PRNP SCN2A NR3C1 GMPR2 RPLP1

Column: media-2.xlsx-cGEP_Associated_Genes_Ranked-Th17-Resting
Genes (169): TPT1 KDSR SATB1 CAPG RHBDL1 CTSA AQP3 TNFAIP3 ZC2HC1A KIF5C CR1 VCL PTPN13 MAP3K1 ABRACL ZNF462 MCAM NTN4 PLCB1 CHN1 CACNA2D4 TNFSF13B RORA BHLHE40 GNA15 KAT2B OSTF1 TNFRSF4 BIRC3 RARG B3GALT2 NOSIP SLAMF1 GPR25 PRDM1 RPS6KA3 HSD11B1 ITGB1 SMAP1 NTRK2 PAG1 KLRB1 DUSP16 LTB RBMS1 IFI44 CD40LG SESN1 CTSH HRH4 CFAP36 MAP3K4 ELOVL4 S100A10 IL2RA ABCB1 CCR2 DST CMTM6 TMEM156 RPL14 YWHAH FUT7 FLT3LG TOB1 SSR3 USP10 TPO PBXIP1 PI16 CCDC107 TNFRSF18 NSG1 ZNRF1 SASH1 MAPK10 GREM2 FRY AUTS2 IL1R1 FURIN LGALS3 PNP MAF IL7R ARHGAP15 CCR6 CERK TSPAN15 ARL4A COL5A3 REEP3 CYP4B1 VIM RORC ICAM2 NFKBIA HNRNPUL1 DAB1 RPS19 HLF MYC ELK3 CD28 FHL1 OSM USP46 REEP5 NMU CD4 SRPX RPLP0 TAMALIN PLP2 ODF2L TSPAN18 TMEM273 TTC39C FKBP11 AFDN S100A4 RUNX2 IER5 ZFP36L1 CALM1 GPR15 ITM2B CCL20 EMP3 ADAM19 IL4I1 NCF4 PDE4D PERP FXYD5 DDIT4 NEFL CISH S100A11 S100A6 JAML ERN1 NR1D1 DYNLT3 TNFRSF25 ANK1 LIMS1 RIPK2 LTK NCAPG2 SPOCK2 GPR65 TRIQK ADAM23 FRMD4B MATN2 LST1 MB21D2 TIFA CFH IL32 MDFIC DPP4 TIMP1 IL17RE NPDC1 CD52 ALOX5 EGLN3

Column: media-2.xlsx-cGEP_Associated_Genes_Ranked-CD8-Trm
Genes (185): KRT81 LSP1 SYNGR1 PRR5 PLAAT3 CD99 PRDX6 EMB RABAC1 IL2RB APBA2 NCAM1 HCST DAPK2 APOBEC3G LYAR KLRC3 CD63 GABARAPL1 IL32 CLIC1 CD8B TNIP3 SYTL2 GNLY DHRS7 GSTP1 YBX3 FES CCR1 GZMB MATK DPF3 TMSB4X RPS24 EVL CD226 GPR25 MYL12B COTL1 CD52 GRAP2 CTSA GZMA ARPC3 IFI27L2 ABCB1 GOLIM4 ADRB1 GUK1 S100A4 TESC CCL5 PERP ITGAE SLC27A2 AIF1 GLIPR1 DRAXIN DOCK5 SCCPDH CXCR6 DRAP1 HOPX JAML CD7 ATP5MK CAPN12 MYL12A PTMS ZYX TPST2 CLIC3 PAXX NCOR2 PGK1 MXRA7 FKBP11 ATP8B4 ID2 SEPTIN11 ATP5F1E MPST LCP1 GALNT2 LGALS1 CKLF CD2 KIR2DL4 XCL2 PRSS38 OXNAD1 SPNS3 ITGB7 ARRB2 NBL1 TMEM14C GPR171 KLRC4 PARP8 KLRC2 AOAH CXCR3 PRF1 HDGFL3 LDLRAD4 ITGA1 PECAM1 CAPG BCAS4 GFPT2 CD8B2 ALOX5AP ZNF683 TMEM200A CD8A CD3D SH3BGRL3 ABI3 ADGRG3 CTSW SPINK2 GYG1 DBN1 LAG3 CD53 KLRD1 ATP5MG PTPN22 MVB12B KLRK1 AGTRAP ATP1B1 IDH2 RUNX3 COX6A2 PLP2 ITM2C ANTKMT CLEC2B FXYD2 IFITM2 NUCB2 GLIPR2 CYBA CTSD CD160 NCR3 NT5E CD96 GLUL RGS18 S100A6 LGALS3 PTGER2 OSTF1 TMIGD2 NELL2 TBCD CHCHD10 KLRC1 ITGAX DSTN STYK1 C12orf75 CD248 APOBEC3H CD3E LY6E CD244 SPRY1 XCL1 CHST12 CD101 MSN CARD19 CD9 ATP8A1 SCML4 PYCARD IFITM3 SLA2 CCR9 SCUBE1 SRGAP3

Column: media-2.xlsx-cGEP_Associated_Genes_Ranked-Th17-Activated
Genes (167): CD28 PRDX3 MT-CO1 PTPRD CA2 E2F2 SLC25A5 NTRK2 NMU RORC ARHGDIB CPNE7 PROK2 ATP5F1B AIRE ITGA4 CEP57 ADAM12 CES1 TNFRSF18 ATP5F1C RTL3 MCAM ZNRF1 GPR25 ACTG1 ZC2HC1A CEND1 GNA15 TRIB2 CXCR6 CTSH CD59 TNFSF15 CD52 IL12RB1 INPP1 C2CD4B HRH4 CORO1A LSP1 IL1R1 PPIA SPOCK2 MAP3K4 CDC20 LIMS1 H2AZ1 MRPL10 WDR1 YWHAH PEPD ANXA2 CALM1 CASR IFI44 PLD1 PPY GALM NR1D1 S1PR4 PRR5 CDKN2A TMEM167A CA10 NDUFV2 MREG BLK FAM124B IL1R2 STMN1 NCOR2 JAML CREB3L3 ACTB RORA SASH3 KIF20A FURIN PKHD1 TMIGD2 GDE1 SMOX B3GALT2 S100P YWHAQ H3-3A CITED2 RAP1B LRP12 IL26 H3C7 ATOX1 GOLIM4 FUT7 KIF18B LHX1 CLIC3 CCL20 TENM4 PPP1CA HYCC1 BZW1 PKMYT1 RRM2 ARPC1B MSC IL17F ARL3 LGALS3 SMCO4 DEK PFN1 HPGD TP63 MATN2 ARPC3 SIRPG FSD1 S100A4 LAPTM5 STON2 IL3RA COL5A3 CCNB2 REEP3 PCBP1 GAPDH RRM1 TMPRSS3 ITPKA IL22 NMRK1 LMO4 ABRACL TK1 FLNA GBP5 TNFRSF25 BAK1 TXN LZTFL1 WSCD2 HSP90AA1 ANXA5 TPM4 AQP3 UCP2 PTPN13 GMFG CCR9 SLC6A3 HLF BIRC5 LTK S100A6 CDCA7 EML1 LCN6 PSMA4 LGR4 RGS6 FAM111B ENTPD1 OSTF1 IL17A CREG2

Column: media-2.xlsx-cGEP_Associated_Genes_Ranked-CD8-Naive
Genes (170): BCAS4 FKBP5 CCR7 GALNT2 CTSA SCML1 KLRK1 LDHB LEPROTL1 SNN SERINC5 NELL2 FBXO32 CRTAM PCSK1N SLC7A3 LSR SARAF RPS12 SEPTIN6 OXNAD1 TSPAN32 THEMIS CD27 AP1M1 SFRP5 RPL10A ABLIM1 ITGA6 ACTN1 S100B APBA2 NAA16 SCCPDH SERPINF1 RPS24 LRRN3 COX7C SEMA4D MAML2 SNRK PRCD ATP8A1 NSG1 ITM2C RPS21 KLRC4 YBX3 GPR155 BTF3 ECRG4 RPS4Y1 CAMK4 PECAM1 ROBO1 LEF1 LBH CA6 DBN1 RACK1 RPS23 PRMT2 RIPOR2 NOG NRCAM CCDC57 REG4 AIF1 SMAP2 TBXA2R RPL14 NT5E RCAN3 PRKAR1B NDFIP1 SEPTIN11 NOSIP PHGDH TRABD2A RPS5 HLA-DOA ZBED3 MT3 SH3BGRL2 PTK7 C19orf81 BACH2 SATB1 SCGB3A1 APEX1 KLF2 CD79A NPPC PTPRK RPS28 FCMR ZNF496 PADI4 IL7R NUCB2 CFAP97D2 PDE6G CD55 STK17A FOXP1 GYPC USP11 PASK RPS13 MMP28 SELL SPINT2 PABPC1 MXRA8 CTSW MEST CPNE2 PGLYRP1 RPL28 NPM1 ANTKMT MGAT4A TOB1 TGFBR2 CD248 RPSA TTC24 SH3YL1 RPL12 SOX4 FCGBP ARMH1 RGS10 SPINK2 TMEM123 CLEC11A DSC1 PIK3IP1 TXNIP FBLN2 RPS9 ARMCX1 CEP41 CD8A ATM ANKRD26 RUNX2 MT1F TXK CD8B PRL RPLP0 PCED1B IMPDH2 CPA5 RPL32 ZCCHC12 MTSS2 SNED1 CD8B2 PDE3B LDLRAP1 A1BG CARS1 ZNF22 CD7 DSEL TLE5 RETREG1 TCF7

Column: media-2.xlsx-cGEP_Associated_Genes_Ranked-CD4-Naive
Genes (166): EIF3H RPS12 ATM CCR7 SOCS3 ST13 MMP28 C1orf162 RPS20 CD55 NDFIP1 RPL14 OXNAD1 RPLP2 SH3YL1 RPL5 RPS27A SELL EEF1A1 MAL PASK RPL34 RPL28 RPL37 CD27 AK5 RASGRP2 EIF4B EEF1B2 RPS7 FAU RPS27 RPS25 LDHB RIPOR2 RPS4X FOXP1 PABPC1 RACK1 RPSA RPS3 RPS6 LRRN3 BACH2 RPL13 LEF1 LDLRAP1 RPL10 RPL11 EEF2 CMTM8 ABLIM1 UBA52 RPL38 LYPD3 RPS23 RPS3A COL18A1 TESPA1 SARAF FHIT PLAC8 ACTN1 TSHZ2 NOG NELL2 TAF4B EEF1G NOSIP IL6ST GIMAP1 TCF7 IL6R RPL4 NPM1 TPT1 GYPC LIMD2 LEPROTL1 RPL9 SESN3 PDK1 RPS15 RPL24 PRMT2 DGKA TXK EIF3E RETREG1 RPL21 TMEM243 RGS10 CELA1 AIF1 SULT1B1 RPL36 NACA RPS9 TMIGD2 FYB1 EIF2S3 RPL6 RPS14 RPL32 CD7 RPS5 ANKRD55 RPL39 MAML2 PRKCA RPL8 FCMR RPS2 RPL10A ARMH1 RPS13 TRABD2A RPS15A RPL3 PIK3IP1 SATB1 RCAN3 RPL23 RPS8 CDCA7L RPS10 CAMK4 NET1 S1PR1 EPHX2 TMEM123 RPL18 PIM2 SERINC5 KLF3 TOMM7 CHMP7 RPS28 RPL7 IGF1R RPL22 RPL29 RPL18A TCEA3 SCML1 RPL30 GIMAP7 RPL31 BEX3 RPL35A RPS16 RPS18 RPL12 RPL19 NOP53 KLF2 ITGA6 ANP32B GIMAP4 CERS6 RPS21 RPL7A ADTRP MYC LMO7 NUCB2

Column: media-2.xlsx-cGEP_Associated_Genes_Ranked-Treg
Genes (164): CALM3 ACP5 CCR4 PHACTR2 CASK UBC LSP1 NABP1 TIAM1 TIGIT CORO1B OAZ1 BTG3 SMCHD1 RPS27L SELL ICA1 HAPLN3 OAS1 CD27 ARID5B ETS1 HS3ST3B1 RGS1 VAV3 SEMA3G CCM2 LMCD1 IL2RA MAST4 NINJ2 EZR CD70 CTSA NCF4 FANK1 LGALS3 SPOCK2 MAGEH1 NSD3 BATF DOK2 CTLA4 IL32 FCRL3 CCR8 YPEL2 GNG8 BCAS1 PELI1 CCNG2 BACH1 ARG1 HACD1 NIBAN1 TTN UTS2 RAB11FIP1 PRDM1 PLCL1 TNFRSF1B UGP2 SAMHD1 IL10RA ANKS1B DNAH8 MGST2 ZC3H12D FAS GLCCI1 ENTPD1 GK CDKN1B IL2RB SELPLG TNFRSF18 ZC2HC1A RBMS3 PTTG1 HTATIP2 UCP2 SLC16A10 TULP4 TSHR STAM IL1R1 MYO5C SPATS2L FCMR CCR6 ID3 F5 TENT5C BIRC3 SKAP1 CEACAM4 ICOS MAP3K1 H3-3A PIM2 HLA-A PTGIR B2M CPNE2 ISG20 TAFA2 LAIR2 TNFRSF9 TMT1A HPGD IKZF2 TBC1D4 IKZF4 IL1R2 DUSP4 ARHGDIB NCOR2 EPB41 TTC39C CTSC AKIP1 SGMS1 SLC12A6 BARD1 GLRX SIRPG PHTF2 RTKN2 ACTG2 PMCH SESN3 S100A4 GBP2 CLNK METTL27 SETD7 SAT1 DNPH1 CD177 YWHAB CUL9 GADD45A SHMT2 TRIB1 BFSP2 CCR3 SUMO2 FOXP3 TNFRSF4 CSF2RB CCDC141 PBXIP1 CARD16 POU2F2 LAYN LRRC32 DUSP16 SOD1 TOX GBP5 USP15 TNFRSF13B PMAIP1 DUSP10

Column: media-2.xlsx-cGEP_Associated_Genes_Ranked-MAIT
Genes (161): PDE4D ADRB2 ODF2L B3GNT8 CAP2 SCART1 TRIQK GTF3C1 DUSP1 DPP4 GZMK LTB LATS2 NRIP1 CCR5 TMEM273 PERP CCDC107 APOL3 MKNK1 RPLP0 KIT TPBG MCAM KISS1 PARP8 AQP3 LTK CCR1 CASP1 LCP1 MYBL1 LAPTM5 HPGD B3GALT2 BLK COL5A1 ALOX5AP IFNGR1 ID2 TNFRSF25 ELK3 IL18R1 SCRN1 GBP5 NEO1 CCR2 PLXND1 PLA2G2C TMEM171 THY1 RORC RBM24 CCL3L3 GPR171 SPRY1 IL18RAP LST1 GPR65 NR1D1 RGS2 TMIGD2 ATP5PO YWHAH IL23R TBC1D31 S100A4 TNFSF13B COLQ PRR5 KLRB1 CCR6 TSPAN15 CTSH FSD1 CA2 KDSR SRPX NFKBIA HOPX CEBPD SLC4A10 LGALS3 CERK GZMA NTN4 TYROBP ATF7IP2 RUNX2 JAML GLRX SLAMF1 ZBTB16 RAB18 BHLHE40 SESN1 EOMES CD69 LYAR ERN1 PHACTR2 MGAT4A ACAA2 RAB6B TTC39C PLCB1 S1PR5 IL7R KIF5C FKBP11 DAB2IP PRF1 ARL4C FLT4 COL5A3 SATB1 PLD1 SPART GALC CKLF GYG1 CACNA2D4 ZFP36L1 CXCR6 S100A6 SYTL2 PDCD4 IL26 ABCB1 FURIN KLRG1 CCL20 CXXC5 MATN2 ABHD15 IL17RE PNP IL4I1 CFH RPLP1 RORA YWHAQ ELOVL4 FEZ1 TLE1 CTSA SPOCK2 ADAM12 DBN1 CYTH3 RGS18 CPNE7 SH2D2A NCR3 OSTF1 PRSS35 RBL2 SPTSSB ME1 TNFSF14 P2RY14

Column: media-2.xlsx-cGEP_Associated_Genes_Ranked-Th1-Like
Genes (165): ITGB1 CD99 NCF4 NCALD ODF2L SMIM14 MT-ND1 SESN1 S1PR4 PARP8 CD82 ARHGAP15 CD320 KIF2A EDARADD CAST B4GALT1 SH3BP5 JAK1 PTGDR MT-CYB CFH PBXIP1 ITM2B ARAP2 CYB561 CKLF GIMAP7 PRDM1 TMEM109 ITGA4 B2M GABARAPL2 PDE4B CD96 NELL2 GZMA FTL HOXB2 MAP7D3 EMB CCL5 SAMSN1 PLCB1 CAPN12 SLAMF1 IL10RA CD300A MS4A1 ARHGAP26 SYNE2 GPR65 SAMD3 CD4 CNBP GALM KLF6 SLF1 BHLHE40 PDCD4 PIK3R1 STOM DNAJB1 GPR171 ALOX5AP EVA1B CCR2 NSG1 FHL1 KLRG1 CD40LG IGFBP3 TSC22D3 S100A10 CEBPB LUZP1 MYBL1 GBP2 ANTXR2 ARL4C HCST TGIF1 TUBA4A ACE HOPX S100A4 ITGA1 MDFIC SMAD3 PIM1 PLAAT4 RPS3 SYNM XCL1 LPIN2 CXCR4 IL7R FXYD2 TPRG1 FYN FKBP11 NT5E HLA-A GIMAP4 HLA-E MRPL10 TC2N LYAR CD52 TAGAP BTG1 KLRB1 DNAJC1 UPP1 GBP4 DHRS3 TMX4 CXCR3 DPP4 HLA-B ITM2C GBP5 PTGER2 PERP E2F3 TNFSF10 HLA-F GLIPR1 CCR9 ITM2A CD2 CHD9 PTPN4 DKK3 FGFR1OP2 KLF3 DSEL TIMP1 MT-ND2 IL18R1 IL32 TXNIP CD226 CLDND1 DYNLT3 HNRNPLL AHNAK ANXA1 PACSIN1 ERN1 HLA-C RPL36AL UBXN11 RHOC DUSP2 ZFP36L2 TRADD GZMK ATP1B1 S100A11 ID2 CD3E CDC42EP3 WHRN TNFAIP3

Column: media-2.xlsx-cGEP_Associated_Genes_Ranked-CD8-EM
Genes (170): FCRL3 FYN SLAMF6 CLIC1 TNFRSF9 CCL3 USP28 HLA-F MBP PLAAT3 SLC4A4 CHI3L2 IDH2 RAB9A TPST2 TUBA4A HLA-B GZMA AOAH NUCB2 PLAAT4 CD74 KLRC4 CRTAM ARAP2 CYRIA GABARAPL1 SEPTIN7 CLEC2B ATP5MJ CLDND1 CXCR4 HLA-DRB5 RUNX3 CD99 LAG3 KLRK1 CD244 ENC1 PSMB9 CD84 KLRD1 YBX3 MCOLN2 DKK3 PTP4A2 ABI3 PRKCH E2F3 SRGN ARHGAP25 WIPF1 CCL4L2 DENND2D ZEB2 CTSC PATL2 HCST C12orf75 TNIP3 STOM SYNE1 CNR2 CD160 LITAF PPP2R5C ZNF80 PRR5L CD81 B2M KLRG1 ITGAL CD8A HLA-DPB1 GZMM SH2D1A TMSB4X SAMD3 PIK3AP1 PLEK CMC1 ATP5F1E ITGB2 CD27 HLA-DRB1 GYG1 GUK1 CEMIP2 KIF21A HLA-DQB1 HLA-DPA1 LPCAT1 TERF2IP PPP2R2B PDLIM1 PDCD4 TOX PTPRC STK17A CYRIB DUSP2 NIN HERPUD1 RAB27A GSTP1 CBLB PIP4K2A MAP3K8 GABARAPL2 CYBA OAZ1 LYAR HLA-DQA2 SLAMF7 CCL5 LYST ITM2A CCL4 CST7 MRPL10 CALM1 IKZF3 LGR6 HLA-DMA XCL2 PAXX F2R ZBTB38 GIMAP4 APOBEC3G NKG7 DTHD1 TPRG1 IL2RB AKNA VCAM1 PYHIN1 VIPR2 TIGIT C1orf21 FABP5 HLA-C DNAJC1 PSME1 CTSW VNN2 PECAM1 CD3E GZMH TNFSF9 KLRF1 CD8B GZMK HLA-A TRIR HLA-E MS4A1 APMAP CCR5 MATK BTN3A2 FGR PIK3R1 MYL12B ARPC5L PTGDR CCL3L1 FCRL6 EOMES HLA-DQA1

Column: media-2.xlsx-cGEP_Associated_Genes_Ranked-Tph
Genes (192): CD3E CD4 AKAP5 TP63 ARL3 GALM CD151 GAPDH PDCD1 RAP1B RDH10 PTPN13 F2R TYMP CD2BP2 SAP30 GNAS NAMPT ITGA2 SEM1 OTUD1 TGFB1I1 LHX1 CD2 SDC4 SEC11A FTH1 BST2 IL21 CREM TPST2 S100A4 ELAPOR1 CTSD DAPK2 HMHB1 SPATS2L ALOX5AP HOPX ATP8B4 TXN CKLF LAIR2 UCP2 ADGRG1 UGP2 FLT1 PELI1 CAMK1 PHEX ARHGAP10 LIMS1 MFHAS1 LAPTM5 ADAM19 FKBP1A WSB2 D2HGDH CCR1 ZBED2 ANTXR2 CD320 RBPJ NPDC1 MYO1E ID2 TNFRSF4 IL32 EVA1B CTHRC1 SERF2 GUSB HAVCR2 FKBP5 TMEM59 TOX2 CTLA4 CD3D PRDM1 GNA15 ZNRF1 GBP2 CRIM1 CXCR6 GDE1 ANKRD35 MYDGF DUSP4 IL6ST ETV7 NUDT16 CD109 MYL6 HLA-C MCAM NR3C1 CSGALNACT1 CTSB HLA-A TPI1 RUNX2 ANKRD28 CD63 LAG3 FAM3C VSTM2L LRRC28 CD247 ZC3H12C ENTPD1 UBALD2 TIMP1 STING1 IL2RG PGAM1 ZNF282 SH2D2A HSD11B1 HCST C10orf67 TMBIM6 CYBA PDE4D CSF1 MYO7A SMOX KCNK5 S100A11 ARID5B DNPH1 TBXAS1 PDIA6 LGALS3 CEBPB H2AZ1 NCOR2 SLAMF1 FXYD5 FURIN TMSB10 TFRC TMEM70 CTSC CXCL13 PTMS GABPB1 METRNL TRPS1 SIPA1L1 TNFRSF1B SLA IL26 GSTA4 SRGN TNFRSF18 CCDC50 GLDC NICOL1 CLNS1A CD7 SSR4 NDUFV2 SLC1A4 IL10 GOLIM4 PHTF2 B2M VDR CD59 PIGT TSPAN13 SLC27A2 CD99 PTPN11 ICAM3 SPOCK2 GNLY TSPO NFIL3 TNS3 MAF SYTL2 GK PLPP1 IL6R CD276 SYNJ2 UBE2E3 IFITM2 DPF3 SNX9 IGFL2

Column: media-2.xlsx-cGEP_Associated_Genes_Ranked-Tfh-1
Genes (196): FGFR1 RPL6 CD3D SARDH NCALD DGKG TMEM123 MRC1 ARHGEF3 C11orf96 SCGB3A1 FRMD4A CUL3 YPEL2 RPH3A ACSBG1 TP53INP1 LGMN CDH2 ID3 H1-10 PON2 SLC9A9 CEBPA TIAM1 PTPRCAP DGKA IL6ST VOPP1 ACTG1 NAB1 ITPKB CPA5 CLEC11A ASCL2 LBH ZNRF1 NTRK3 ARMH1 POU2AF1 TNFSF8 FLT1 YPEL3 CSK PARD3 ANKRD55 FGF13 PDCD1 SYT17 HIPK2 FBLN7 SMAD1 SERPINE2 PTPN13 CHI3L2 NFATC1 HAL TSHR AKR1C1 ACTN1 HPCAL1 LHFPL6 ICA1 AFF3 RAC2 APBB2 TUBA3D CLDN1 GABARAP DNAJB14 PASK BTLA LIMD2 CTSB TNFAIP8 RETREG1 CORO1B PEG10 PRKAR2B ELAPOR1 IGFBP4 TOX COTL1 SREBF2 ADD3 NUCB2 CAV1 FKBP5 SEPTIN9 GLCCI1 SERTAD4 ITGB8 RGS10 GNG4 FAM107B C12orf57 TIGIT H2AZ1 HEY1 MAP7 LMO7 SFXN1 LIMS1 HIF1A PTPN11 CKAP4 KSR2 TCF7 SESN1 CD59 MT-CYB AKR1C3 CNIH1 LRRC8D FAAH2 ETS1 SGCE KCNJ6 XXYLT1 NFIA SLC7A10 SRGN PVALB SMPDL3A IRAG2 PPP1CC TLR9 ANKRD34B LGALS9C MAGEH1 THADA TBC1D4 EDN3 NAP1L4 PEBP1 TPD52L1 BBLN SLC40A1 NR3C1 MME RNF19A NUDT16 PTPN14 RPS8 CA8 CPM FILIP1L CTTN MCTP1 SEPTIN6 CCDC50 ZFAT CDK5R1 LAT SGPP2 CXCL13 ADSL CDK14 IL6R CD4 DENND2D MYL6B CXCR5 GFOD1 ROR1 FAIM2 KIF26B ITM2A HYKK CCND3 CXXC5 FYB1 MTUS1 SMCO4 TSPAN12 CHGB LIMS2 SH2D1A ST8SIA1 BBC3 TOX2 PTHLH SH3TC1 AP3S1 CD79A FOXN2 PLCL2 SLC25A46 HEYL SMAP2 ADTRP CEP128 CD200 CNIH3 FZD3 CD27

Column: media-2.xlsx-cGEP_Associated_Genes_Ranked-Tfh-2
Genes (180): CDK14 FAM107B CPM SLCO5A1 IRAG2 RNF19A FBXO27 ACSBG1 PMP22 PTF1A ZBED2 PHACTR2 CPA5 MEST CAVIN3 AHI1 FABP5 TUBA3E CTLA4 NEBL RBMS3 NTRK2 CA8 INSM1 MRC1 ETV7 LBH NHS VSIR TSHZ2 ADAMTS3 SMPDL3A SOD1 CLNK KCNJ6 FGFR1 BMERB1 HSPA12A TNC MYL6B SLC9A7 TIAM1 FKBP1A TSPAN5 CORO1B NPDC1 SNX9 TSPAN12 GBP2 NFATC1 PDCD1 ADD3 ATP5MC2 GK TMEM70 TNFSF11 GEM CD59 TUBA3D ITGB8 MS4A6A CHN1 NCOA7 PHEX HSD11B1 SRGN DOK5 SLC28A3 LHFPL6 SMCO4 MAL IL21 CHGB CDO1 COL9A2 SMIM10L2A HIF1A MAP7 ZCCHC12 IL6ST AGFG1 ANKRD34B IGFBP4 KDR HIPK2 FKBP5 CD82 CD200 FAM43A MYH6 CD109 TPD52L1 TOX2 CNIH1 ELMO1 ICA1 INPP5F SESN3 ENOX1 CCDC6 PDE7B PROC CTHRC1 GNG4 DBI JAG1 ARMH1 PMCH PTHLH LPL RAB11FIP1 PKM G0S2 BTLA GFOD1 TBC1D4 BASP1 ELAPOR1 SLC30A3 CD27 LRRC8D TRIB1 FBLN7 RGS4 RDH10 BCAS3 GSDME CHRNA6 FZD3 GRSF1 HACD1 FGL2 KIAA1217 TOX BBLN KLHL42 CTTN FCMR CAV1 NTRK3 H2AZ1 FILIP1L SH3BGRL2 WARS1 FAIM2 POU2AF1 PPP1CC DAZL COL6A3 ARHGAP24 KSR2 CNKSR3 F5 TIGIT SEC11A KCNJ2 CYP7B1 ITM2A MAGEH1 PGM2L1 PVALB NR3C1 SH2D4A SERPINE2 IGFL2 BCAT1 CXCL13 LIMS1 DGKH CCDC50 PTPN11 SFXN1 NDUFV2 YWHAQ NMB IGFLR1 CTSB PGAM1 SMS SIPA1L2

Column: media-2.xlsx-cGEP_Associated_Genes_Ranked-CTLA4_CD38
Genes (174): CD59 GNAI2 MYO5A PPY CD70 BLVRA LAPTM5 F2R ADTRP SLCO4A1 PGAM1 ANKS1B TYMP PRDM1 NAMPT DUSP6 SPOCK2 TPM4 SRGN PARP1 CCR9 CD3D IL1R1 DBI LGALS1 EPSTI1 CXCR3 LGALS3 ANXA2 F5 CTLA4 CD53 AQP3 FURIN GALM MPO SH3BGRL3 CXCR6 POU2AF1 NDUFV2 ICOS BAK1 WARS1 ATOX1 RGS1 H3-3A RGS6 TSPO E2F2 PKHD1 IL32 S100A4 TENT5C CCNA1 STING1 DTHD1 TNFRSF18 CARHSP1 PDCD1 CD38 PRDX1 CCR5 CD79B TNIP3 ARHGDIB IL1R2 CD52 ZC3H12D PTMS JPT1 SUB1 C12orf75 GPR25 TRIB1 FAS FIRRM LHX1 IL21 TLE5 PLS3 TMSB10 GDE1 IRF4 CHAD FCMR S100A6 FRMD4B ARPC3 CMTM6 ANXA5 FUT7 CTSH BIK MYL6 LGMN IQGAP2 LAG3 ATP5F1E COL5A3 CORO1A CNN2 CD2 CTSC GNA15 AIM2 IKZF3 SELL MYO1G SNX2 TOX2 OSTF1 MYL6B PIM2 CREG2 CACYBP GMFG S100A10 ACTN4 GTF3C6 CD4 DYNLL1 IFI27 CD86 GPR183 CCR2 FOXB1 HRH4 YWHAQ TBC1D4 S1PR4 UCP2 TRIB2 ENO1 CDH17 S100A11 MZB1 GBP2 PMVK TXN RASGRP4 CRYBB1 PBXIP1 IL2RA SEC11A ZC2HC1A MAF CDKN2A HAVCR2 PTPN2 INPP1 EVA1B NPDC1 TMEM167A CDC25B ZBTB32 KRT24 TMSB4X LIMS1 TNFRSF1B IFNG ARPC1B TK1 FAM174B FLNA RPS27L YWHAH OGDH RABGAP1L SELPLG IL6R RBPJ IL10 LGR4 CD28

Column: media-2.xlsx-cGEP_Associated_Genes_Ranked-BCL2_FAM13A
Genes (192): LTB IGFBP3 ITGA4 UGP2 H1-2 RAN PPP1R14B SOCS3 PCGF5 RIPOR2 CISH TMF1 TMEM123 TRADD IL7R TAF4B RASSF6 GPRIN3 PLCL1 MAPKAPK3 PRDX6 KLF9 RPS6KA5 RGS16 CBFB SLC40A1 H1-3 NEFL ADTRP MAP3K1 DST LEF1 ARID5B HDGFL3 PIM1 REXO2 MDFIC CD55 MYL12B TAB2 RNF157 CDC14A ALOX5 H1-4 SATB1 CYTH1 XBP1 TRIM22 CDK6 CA6 ITGA6 ENO1 IRF4 PNRC1 FAM241A IL4R NELL2 CLDN5 TMSB10 GREM2 SH3BP5 NSD3 CYLD DAAM1 GPRC5B ARHGAP15 STT3B ST6GALNAC1 KLF7 FBXL8 LINS1 ZNF101 TLE5 MYB CITED4 ARHGAP5 PLXNA4 NDUFV2 TLR1 TMEM156 ANKRD12 FGFR1OP2 TAGLN2 AREG PAG1 GLUL SLC50A1 DENND5A MTHFD2 ETS1 UPP1 STRADB MYC ARK2N KIAA0040 SLFN12L FHIT PDE4B MB21D2 PDK1 DOCK10 SOCS2 CA5B H1-10 TRABD2A SOCS1 DACT1 PIM2 MYL12A N4BP2 HNRNPAB AP3M2 IGF1R NPM1 ISM1 IKZF1 UBALD2 STK17B IMMT ANK3 PABPC1 LPIN2 NFKBIZ ADGRE5 RASGRP1 MAP1A RBMS1 PCSK1N RCAN3 TRAT1 GPR171 STX2 PLPP1 LPAR6 IL2RA TXNIP OSM PTGER2 EDA FLT3LG ARL6IP5 MXI1 UGCG ZNF462 KNOP1 OXNAD1 NFKB1 DDX5 MLLT3 MCOLN3 VIM DPP4 CRIP1 RASA3 HTATSF1 USP10 ATP1A1 CR1 AFF1 HSP90AB1 FAM13A HSPA8 MAL ITK TAMALIN LTA NBDY CHD7 IFT38 BCL2 TRAK2 GSTK1 TTC39C SINHCAF DCTPP1 PAICS DDX21 SYNE3 MIB1 SAMHD1 CMTM6 KLHL5 PCED1B UBQLN2 UCP2 MBNL1 DGKA IFNGR2 KANK1 INPP4B SESN3 TXK

Column: media-2.xlsx-cGEP_Associated_Genes_Ranked-Cytoskeleton
Genes (193): SLC25A5 VASP TALDO1 SNRPB CORO1B JPT1 PPP1CA PSMB2 CCDC107 MYL12A CDK2AP2 S100A6 GZMA IDH2 FERMT3 ACTR3 ATP5F1B ATP5PB CTSC CORO1A MSN VAMP8 NDUFA12 CFL1 PSMB1 MYO1G ANXA6 PSMB6 CALR ARHGDIA VIM CHCHD2 NEDD8 RGS19 TRAPPC1 LAT EMP3 SELENOH TPM3 LDHA TSPO PSMD8 CAP1 PKM ANXA2 LSP1 COX7A2 SH3BGRL3 PDIA3 ATP5PF IL32 FLNA IFITM2 PSMA4 PSMC5 GBP1 PRDX5 COX6A1 AP2S1 PSME2 DOK2 NUDT1 LGALS1 CSK FKBP1A ITGB2 NDUFS6 PPIA TBCB ATP5MF C12orf75 NDUFB2 RAC2 CDC42 SDF2L1 SEPTIN1 CAPZB LIMA1 WDR1 PSMB9 PTTG1 TWF2 SERF2 CISD3 CLIC1 ARPC2 HCLS1 NDUFB3 ACTG1 ATP5MK ATP5MC2 MYH9 LY6E PYCARD TMSB4X ELOB COX6C APRT SIT1 POMP H3-3A TPM4 HSPA5 DBI RHOA PSMB8 PDLIM2 PGAM1 CD99 PSMA7 PGK1 COX8A PPIB GAPDH NCOR2 GRK6 PFN1 NDUFB7 YWHAB PRDX1 ZYX RNF167 PSMB10 ARPC1B POLR2L GSTP1 COX5A ARPC5 GNG5 SEC61B PDIA6 COPE MYL6 TMSB10 CNN2 S100A11 CD3D APOBEC3G SASH3 TADA3 ARPC5L PRDX2 ATP5MC3 PPP1R18 ENO1 ACTB ATP5MG SEC61G ARPC4 RBM3 CALM1 AGTRAP TPI1 ATP5F1E GNAI2 NOP10 HCST TLN1 PSMA5 MYL12B TMA7 GLIPR2 MICOS10 ABRACL SUB1 TESC GZMM COX6B1 COTL1 COXFA4 CYBA APOBEC3C S100A4 ARHGDIB LCP1 PSME1 SRP14 DAD1 UBL5 ATP5F1C COX7B PRELID1 PSMB3 CD52 PARK7 CHMP2A CYRIB GUK1 YBX1 ARPC3 LCK CKLF CALM3

Column: media-2.xlsx-cGEP_Associated_Genes_Ranked-Heatshock
Genes (192): PRRG4 TNFSF14 GPN1 HSP90AB1 TRIM26 DGKE MXD1 PLIN2 JUND CLK1 SELENOW SRSF7 GNA15 PLK3 TCP1 TSC22D1 MORF4L2 DEDD2 STIP1 ST13 MRPS6 AHSA1 DYNLL1 DOK2 MRPL18 FTL HES4 SNAP23 HIBCH TNFAIP8 ANXA1 MYADM CDC42EP3 DNAJB6 RGS2 CDKN2C DNTTIP2 DNAJB4 RSRC2 H2BC5 PLAAT4 PWWP3A CCT6A MOB3A LCN10 MOB4 TSPYL4 ZC3HAV1 CYTIP H3-3B ZFAND2A RASL11A SNX3 RAB11FIP1 FOS USPL1 ANKRD37 H2AC6 GBP3 CCT4 HSPA1A HSD17B7 NGRN TAGAP HSP90AA1 CCT2 ABHD3 IFNG PMAIP1 JMJD6 HSPD1 SRSF3 CCNH SQSTM1 SELENOK HSPA1L SAP30 UBB KCNA3 DNAJA4 TRA2B CCDC117 DUSP1 CTNNAL1 SOD2 ARRDC3 CCT3 HSPH1 MLKL KLF2 HSPA6 EIF5 JUN MBOAT7 BAG3 NR4A1 AZIN1 KLF6 FBXL14 IFRD1 HSPA8 LGALS1 GLA UBC NFKBIE SERPINH1 RHBDD2 PCBD1 HSPB1 CYCS PPP1R15A DNAJA1 ATF3 HSPA4 LDLR HMGB2 HSPA1B CHORDC1 AHR CLEC2B NUDC BAG2 PPID DUSP4 FKBP4 DNAJB1 DUSP5 SPATS2L SLC5A3 NUDT4 PHYH NKRF ARG2 EIF4A2 ZFAND5 PTGES3 LRIF1 MUC12 TSPYL2 BTG3 RBKS SAT1 RHOB ACTRT3 TNFSF9 FXR1 MKNK2 BPGM SOD1 SLBP BTG2 NEU1 BCAS2 PRDX1 HNRNPU CACYBP NOP58 YWHAH PELI1 RANGAP1 PRMT9 KLHL25 TUBA1A CDKN1A GPBP1 CCT5 UBE2B UBE2A SUGT1 DDIT3 TIFA FOSB TAF7 HSPE1 CKS2 PPP1R2 HNRNPA2B1 BST2 PGF SAMSN1 STK17A MAT2A FAM13A CGAS C17orf67 HSPE1-MOB4 ULBP2 NABP1 CSF1 DBP MAP1LC3B UGP2

Column: media-2.xlsx-cGEP_Associated_Genes_Ranked-ICOS_CD38
Genes (184): PSMB4 CFL1 CORO1A CTLA4 TPM4 GYPC CDT1 RGS10 IDH2 MRPL10 TRIB2 ARPC5 H1-3 ATP5MF HINT2 CCR3 EIF3F TLE5 LIMD2 GBP5 CD52 PDCD1 CLDND1 MAF ATP5MC3 CHI3L2 ANKS1B EZH2 SLC25A6 COX5A TMSB10 NDUFV2 YWHAE NDUFA12 HMGA1 CD74 LIMS1 LDHB ARHGDIB ATP5F1A PTTG1 COTL1 HYCC1 PPP1CA TWF2 CAPZB GIMAP4 ARPC4 RTRAF NDUFB3 PTRHD1 AP2S1 OPTN PARK7 CHMP2A MYL6B GBP4 GTF3C6 CALM3 TMSB4X ASB2 HINT1 CD2 CASP4 MT1E ATXN1 CLTA NOSIP DBI MXD4 BAK1 MT-CO1 UCP2 MYL6 JPT1 SIT1 PCLAF ATP5PB GBP1 DECR1 ABRACL STAT1 SLFN5 ATP5F1C ACTB PSMA2 TROAP CXCR3 CDCA7 COX8A ARPC1B SAT1 APOBEC3H LGALS9 UBE2L6 ATP5MG PSMB2 SASH3 PSMA5 H1-2 POLR1D COX6C MT-CO2 WDR1 GAPDH TXNDC17 ACTR3 GBP2 GPR155 ATP5F1E COX6B1 PSMA4 HDIP1 SLC25A5 H2AJ MT-CO3 GALM BFSP2 AIM2 CNN2 PPP1CC S1PR4 SQOR ATP5F1B MCOLN2 PSMB8 MRPL28 LSP1 CHCHD5 SEM1 SLC25A3 ACTG1 LCK GMFG VCP CARHSP1 CCR5 RPLP0 NOP10 SUMO1 PLA2G2C PPP1R18 PFN1 HMGB3 RACK1 RPL26L1 CD38 ISG20 IGBP1 BIN1 CD27 MPG ARPC2 CKAP2 DYNLL1 SERF2 F5 PPM1G RAB37 SHMT2 ARPC3 ATP5MC2 FAS IL32 RPS24 H2AZ2 POMP CCDC167 RAC2 ADA BTF3 TAP1 EPSTI1 BBLN SUB1 S100P MRPL51 H3-3A PPIA PFDN4 DUSP4 DCTN3 MZT2A PYCARD

Column: media-2.xlsx-cGEP_Associated_Genes_Ranked-SOX4_TOX2
Genes (152): ZNF683 P2RX5 ZNF711 DDAH2 ZNF667 TCF7 PPP2R5C PARD3 IFITM5 UNC5C CUX1 CHST2 RAB32 MAP3K1 AFF3 FBXO16 CBFA2T3 PTK7 SIPA1L2 ARHGAP42 PRL CCNJL TOX2 NAALADL2 RAPGEF5 SLC25A5 SLC12A8 SEPTIN6 DZIP3 CCDC198 SPRY2 TMSB10 MME RIPOR2 SMC4 STMN1 CR1 GNG4 PRKCH VPREB1 CPXM1 MYO1E HMGN1 IGFBP2 PAWR CR2 FCGRT SPINT2 SMPD3 CD7 ZNF99 PLCH1 VSIG4 PXDN H3-3A MAOB PADI4 IGF2BP2 CLEC11A MYB FCRL3 CNR2 SCN9A MOXD1 PRKAR2B SELENOP NREP SMIM24 ACTN1 GNAS EVL PLAC8 HRK DCP2 BTBD3 NDN DRC11 IKZF2 ITGA6 MARCKSL1 BCL11A CXXC5 FAM227A SULT1B1 RPS24 CCR9 VANGL2 CLDN5 RASSF8 UBE2E2 GPR173 NKD2 RAC2 TMEM37 ZNF135 ITM2A ASPNAT RPIA DNAJC12 ANK1 DBN1 BAZ2B DAAM1 CBX2 TOX LEF1 ARPP21 MEF2C FES SPIB AIF1 LAT2 NUCB2 YBX1 ITGAD SORT1 SOX4 TMEM213 DPPA4 MYOM2 GTF2I NIN BICC1 TCF4 NT5E CD79A RTKN2 PCLO VIPR2 FBLN2 PITPNC1 SLC7A3 SLC16A8 P2RY1 CPNE7 LTB BCL7A MALRD1 PRDM16 FGD4 FAT1 MZB1 DACH1 DOK7 N4BP2 GYPC ERG SERPINE2 GPC6 CHI3L2 ID3 RAB37

Column: media-2.xlsx-cGEP_Associated_Genes_Ranked-TIMD4_TIM3
Genes (176): RBBP8 CACYBP HMGN2 DECR1 FKBP1A CXCR3 SH3RF2 IL32 CXCR6 ACTG1 TMEM98 CD59 S1PR4 HAVCR2 RPS27L TMEM171 CTSC CCL5 CD38 IFI27 PSMB9 LYAR GMFG C12orf75 PLS3 CLIC3 CLDND1 IFI27L2 DBI GBP2 CBLB PRF1 ADA APOBEC3C ARHGDIB YWHAE SERPINE1 PSMA5 PDCD1 CEP15 TXNDC17 ATP5F1A ATP5F1C SEM1 BAX GBP5 MRPL28 KLRK1 NOP10 GZMK CDKN2A ARPC3 CLIC1 TIMD4 ATP5MG SPAG6 CTSD GIMAP4 MZB1 PSMB3 LGALS1 POPDC3 PYCARD SAMD3 BHLHE40 IRF4 CLEC2B MYL6 JPT1 TMSB4X CD27 CNN2 REEP5 SLC25A3 CTLA4 ATP5MC2 APOBEC3B CCDC28B LAG3 GNLY ANXA5 REC8 PLAAT4 PPP1CA TPM4 LIM2 PLSCR1 HMGB3 SUB1 SIT1 PFN1 RAB38 CCR1 GAPDH POMP MPST HMGB1 GZMA S100A10 CARHSP1 COX5A DYNLL1 ILDR1 ID2 ARPC2 PPP1R18 COX8A CCR5 ITGA1 PSMB2 KLRC1 PSMA4 LGALS3 GALM PRDX3 CEBPD BTF3 CD8B PTMS PMAIP1 CORO1A DOCK5 HOPX CD74 CCDC167 MT1E PSME2 APOBEC3H ATP5F1B FABP5 CD9 SLC27A2 PSMB10 APOBEC3G LY6E STEAP1 CCR2 ENO1 SH3BGRL3 NKG7 CD86 CD8A IFNG RGS10 ZNF683 CD2 FDXR ANXA1 LIMD2 MRPL10 GZMB PACSIN1 IDH2 ATP5MC3 OSTF1 MYL6B SERPINB1 CLTA CFL1 CD70 ANXA2 LYST FAXC UCP2 GBP4 TROAP ACOT7 SLC25A5 LSP1 MT1F PSMB8 OTOF CD52 CRYBB1 IL2RB HLA-DRA

Column: media-2.xlsx-cGEP_Associated_Genes_Ranked-CD40LG_TXNIP
Genes (192): METTL8 IL7R NAP1L4 CCR2 FRMD4B FBXO32 GLUL RUNX2 PBX4 TLK1 PFKFB3 KLRB1 PNRC1 CCR6 IL18R1 SERINC5 ITM2B CDKN1B FXYD5 LGALS3BP FYB1 DNAJB9 SLAMF6 AREG SFXN1 ERN1 SMAP2 CXCR5 EPC1 SELENOM IPCEF1 INPP4B RBMS1 NLRP6 STK17B ADAM23 LY96 ARHGAP15 EVI2B HIPK2 RSBN1 ANKRD55 LRRC8D IRS2 SLC4A7 NSMCE3 FAS UNG TRAT1 PRDM1 ICOS TOMM7 CCNH GIMAP5 TXNIP PPP1R2 POLR1E PDCD1 SESN1 APP CH25H IFNGR1 RNF19A STING1 RNASET2 ITM2A BTG1 CYSLTR1 MAP3K5 RPS27 UGP2 DDIT4 NLRP3 ETS1 ARID5B VSIR MALT1 ZFP36L2 RESF1 RBPJ NCK2 SLC2A3 RGS1 RPS27A RORA CYTIP SOCS1 MCUB UBASH3B CRYBG1 TARS3 MYH9 NIBAN1 ELF1 CELF2 ABCC1 IL6R EPGN HNRNPLL CD2 IFI16 DPP4 ALOX5AP PIM2 FKBP5 CD69 FAAH2 MTHFD2 LPAR6 MAF CITED2 GPR171 ANK3 GSTK1 ARID5A JUNB PCNX1 LEPROTL1 NUDT16 SRGN BATF CD226 IKZF1 ITK SH3TC1 TMEM243 CAVIN1 FBLN7 PHTF2 TSC22D3 TENT5C KLF9 PTPN13 LAPTM5 TP53BP2 AP3M2 CCR4 CEMIP2 SMIM3 MYO1B CMTM7 PASK CD28 IL6ST SLC9A9 OLAH CEBPB CXCR4 CD4 CTSL FOXN2 TP53INP1 RIPK2 GLIPR1 LPAR2 TGFBR2 TESPA1 MFHAS1 OSBPL8 EVL FOXO1 ANKRD12 SOCS3 TNFAIP8 TNFSF8 ZBTB16 C1orf162 TIFA FXYD1 PIK3IP1 STK4 TBXAS1 CD40LG CTSB CMTM8 IFITM1 ZFP36 EMB GPRIN3 ADAM19 PTGER4 CD6 SLA GPR183 SARAF GIMAP7 GIMAP4 FHL1 CD5 NR3C1 PLIN2 KLF6

Column: media-2.xlsx-cGEP_Associated_Genes_Ranked-CD172a_MERTK
Genes (120): VIM FTL FAU RCBTB2 H1-10 NCOR2 RPS14 B2M CALM2 RPS17 RPS16 NACA UBA52 ISCU RPL21 MAL RPS15A RPS3A KLF2 BTG1 MYL12B TOMM7 RPL24 SKP1 S100A10 RPL10 UQCRB SMDT1 PPDPF RPL9 EIF1 RPS23 ZFP36L2 RPS4Y1 CIRBP RPS27A RPL14 RPL39 RPS25 S100A6 RPS27 EEF1D SRP14 C12orf57 PFDN5 SRSF5 TMSB4X ISG20 EPHB6 RPL19 TSC22D3 RPS20 RPL32 RPL36A RPL5 CXCR4 LEPROTL1 HINT1 ANAPC16 CRIP2 JUNB ITM2B OST4 ATP6V1G1 RPL36AL SUMO2 NOP53 RPS7 GPX4 ATP5MC2 RPS3 COX7C CCNI HMGN2 PCSK1N RPL30 CNBP RPL38 TXNIP RPS10 FXYD7 SELENOM H3-3B PIK3IP1 RPL28 RPL41 RPS15 RPL17 RPL35 PTGES3 RPL12 SOD1 SARAF FTH1 DDIT4 RPS13 TMSB10 CD37 TMA7 COMMD6 RPS29 CD48 PLP2 RPL35A RPS26 RPS12 COXFA4 RPL26 PNRC1 RPL11 PTMA RPL27A RPL34 RPLP2 RPL36 MYL12A RPL22 OAZ1 RPL18 RPS28
